Paper: PMC6883144
Gene lists read by software from the paper's tables and supplementary files (Rummagene). Names were converted to human gene symbols, whatever the organism studied; row order is not kept.

Column: 41375_2019_493_MOESM2_ESM.xlsx-Sheet1-Unnamed_1
Caption: Supplementary Table 1
Genes (129): ACSL3, AIMP2, ANKRD28, ANPEP, APP, ARCN1, ATP13A3, ATP6V1B2, BTAF1, BTF3, CA12, CALU, CDK5, CFL2, CHORDC1, COL16A1, CSNK1D, CYC1, DBN1, DNPEP, DUT, DYNC1LI2, EBP, EIF4E2, EXOC6B, FAF1, FAM114A1, FASN, FLII, FMR1, FUCA1, GAR1, GBP1, GCLM, GIGYF2, GNG12, GNS, GPX1, H3C15, HDGF, HEBP1, HERC4, HEXA, HMGA1, HP1BP3, HSPB1, IDH1, IFI16, IPO9, IQGAP3, KANK2, LEMD2, LIG1, LOX, LRRC15, LSM14B, LTN1, MAP1B, MCM6, MCM7, MESD, METAP1, MICAL1, MME, MMP1, MSH2, MSH6, MYO1C, NRAS, NSDHL, NUCB2, NUDT1, NUP93, OGA, OGT, P4HA1, PAK1IP1, PFKL, PGRMC2, PHC2, PLXNA1, POGLUT3, PRKAR1A, PRR14L, PSMA1, PSMD4, PTK2, PTPN1, PURA, RAB32, RAB3B, RAB5B, RAI14, RANGAP1, RCC2, RFC2, RRM1, RRP1, RRP12, RRP1B, SCFD1, SDCBP, SEC22B, SEC23IP, SF3B4, SH3GLB1, SLC37A4, SLK, SMCHD1, SORD, SRPK1, SSB, STXBP1, TCOF1, TMPO, TNPO1, TNPO2, TOR1A, TP53BP1, TUBA4A, TUBB4B, TUBG1, USP5, VPS18, WDFY1, WDR12, XPO1, XPO5, ZMPSTE24

Column: 41375_2019_493_MOESM2_ESM.xlsx-Sheet1-Unnamed_9
Caption: Supplementary Table 1
Genes (71): AATF, ABCA1, ACIN1, ACSL3, ACSL4, ACTN1, ACTN4, ALG2, ANXA11, ARF6, ARID1A, ARL6IP5, ASCC3, CD44, CDC73, CDK5, COX15, CSRP1, CTBP2, DCTD, DDX50, EIF1, EMG1, FKBP8, FN1, FUBP3, GLYR1, HACL2, HAT1, HCCS, HDAC1, HDDC2, HMOX2, HNRNPM, HOOK3, HSPB1, KHSRP, KLC1, MACF1, MAP1B, MAP4, MTAP, MYH9, MYL6, NCAM1, NEURL1, NSDHL, NUP54, NUP58, PALM2AKAP2, PDS5A, PNKP, PODXL, PRDX5, PRRC1, PSMD4, RCC1, RDH11, RRP1B, RTCA, SAE1, SNRPD3, SRP72, STX18, TASOR, TEX10, TMED5, TPD52L2, TRIM28, UBXN7, XPO6

Column: 41375_2019_493_MOESM2_ESM.xlsx-Sheet1-Unnamed_17
Caption: Supplementary Table 1
Genes (95): ABHD14B, ACADM, ACOX3, AK3, APOL2, ASPH, ATP5F1B, ATP5PO, BSG, BZW2, CAV1, CELF2, CEP170, CNOT1, COL6A1, COLGALT1, COMTD1, CPSF7, CRTAP, CYP51A1, DCTN1, DLAT, EIF3CL, ELOA, ETFDH, FAM114A2, GOLPH3, GPS1, GPX1, GRK3, GSDMD, H3-5, HDHD2, HDLBP, HMGCL, HSPA5, ICAM1, ITGA5, IWS1, KPNA2, LGMN, LOX, LRRFIP1, MAGT1, MMP1, MRPS35, MYO5A, MYOF, NCBP1, NDUFA8, NNT, NOLC1, NPC1, NRM, NUDCD1, NUP133, NUP43, PAGE5, PCBP2, PCYT1B, PKP2, PLOD2, PPIL4, PPOX, PRDX2, PTGS2, PTPN1, PTPN6, PYCR2, RALA, RFC5, RHOG, RTN4, RWDD1, SDF4, SEC61G, SERPINH1, SFXN3, SH3GLB2, SIGMAR1, SLC25A24, SLC25A4, SUCLG1, SUPV3L1, TAP2, TCOF1, TECR, TMEM165, TPD52, TSG101, TXNDC5, UBE2D3, UQCRC1, USP10, ZC3H4
